Paper: PMC9007944
Gene lists read by software from the paper's tables and supplementary files (Rummagene). Names were converted to human gene symbols, whatever the organism studied; row order is not kept.

Column: 41598_2022_Article_10121.nxml--Nearby_genes
Caption: A total of 9,66**1**  Independent genetic variants with suggestive interactions of current MHT use on breast cancer risk after LD-based clumpingLINC00607LMF1C2orf76RSF1CNTNAP2ZNF853DIRC1, LOC105373790SKP2AC108142.1PARD3BPRICKLE2, LRRN1PLEKHA6ZFPM2AKR1C6PNARS2PTPRDRP11-314N14.1RP11-315A17.1
Genes (11): CNTNAP2, ZFPM2, NARS2, C2orf76, ZNF853, RSF1, PLEKHA6, PARD3B, PTPRD, LMF1, SKP2
